Paper: PMC4544034 (part 3 of 4)
Gene lists read by software from the paper's tables and supplementary files (Rummagene). Names were converted to human gene symbols, whatever the organism studied; row order is not kept.

Column: srep13413-s1.xls-Table_S2-Unnamed_10
Caption: Supplementary Tables S1-S5
Genes (690): PSME1 SLC9A8 HACE1 FGF5 SGTB HOXB7 MGAT4A LRRC8C TRAF2 CASP7 GALNT17 MEGF8 LMAN2L TBL2 SNRPE GALK2 MICU1 CLEC5A TENT2 LDLR RIN2 NUP42 FBXL3 RTP4 RPL30 GSTK1 ZNF440 JPH2 LARS1 FAM234B QTMAN H4C6 FOXI2 NDUFA5 GOSR1 HTR1E TMX1 DGCR6 RHBDD2 MT1M MRPL18 PAPOLG PCDHGA1 NUDT16 MTHFD1 MRPL46 MAP3K1 PRRT1 SRC OST4 NEK9 DCC PLEKHM3 SEL1L3 PAMR1 PDIA4 INO80 MPHOSPH9 MAP2K5 MPG CTSD CLEC18C PGLS TUBB3 NUDT9 POLR1E TMCO5A NOC4L SCAND1 GPR83 LCE3D CAVIN1 DOCK8 ICAM2 TMEM177 FRK ZNF468 NDUFC2 TMEM50A GJD2 H2AC14 GP5 CES4A KIAA0408 RHOA PPP2R1A POLR2G MAPK13 FANK1 GPR155 SLC22A23 HEY2 EHBP1 FANCC VEGFD SH2D4A ULK1 TTC28 PAX5 BTBD8 ISOC2 GLIS1 STK11IP JMY IRGQ PIAS3 ASGR2 NEDD1 MROH1 GFI1 RTN4RL1 PSME4 NUCLEOLIN CBY2 MDH1 LDLRAD3 IL13RA2 NMNAT1 RBM23 KIAA1614 TENM2 SIM1 NTSR1 PTK6 EVPL NUMBL NR5A2 VPS18 ARHGAP35 GJA5 MAPK4 SF1 RNF180 ESCO1 LRRC70 VAMP4 TRPM6 TMBIM1 PDP2 PPIL2 STIM1 PRSS16 KCTD16 JOSD2 PABPC4 DNAAF8 LCE6A NKX2-2 TASOR LCP2 SPATA24 MAP3K3 FOXN2 PLCXD2 POLD4 SDCCAG8 NOS1AP RALBP1 VSTM2L PPME1 KLF17 FAHD1 USP15 ZNF592 LARS2 ZNF597 GDAP1 MAP1B PODXL2 GNAL TBX5 PIK3C2B ZNF45 OR4C11 SAR1B EVI2B RASAL2 NEDD9 SYTL1 GNG4 HIPK4 RRAS2 PRR3 THAP3 PPIAL4C KCNC4 BPIFA2 AGO3 SPAG7 MRPL47 OSBPL9 SLC35E3 MTR KY DYNLT2B GGA1 MED19 NRIP2 NCSTN PFDN1 METTL6 DHRS4 ADGRL1 HEXB MYB SHKBP1 RWDD3 SPTBN2 ITPRID2 PDCD1LG2 LRAT MMP24 POLA2 TSNARE1 SEC14L1 DST NNAT SLC12A4 NEU3 FSCN1 SGIP1 KLHDC4 TERF1 CHRNA1 RNASE2 SOX18 TATDN3 RERG DDX25 KCNB2 SIX3 WRAP53 TAL2 MREG CENPP PKNOX1 PYCARD PAEP KIRREL3 PARG IFT81 FGFR2 SDSL SLC16A8 SLC35A2 RPAP1 PCDH19 OPA1 TANC1 USF1 NCDN FAM151B TRIM45 PIDD1 USP36 FMN1 IQSEC1 HS3ST4 MIS12 EMP2 MYO5B TOR1AIP1 THAP12 FAM111A SLC25A21 HHLA1 SOX2 PSMD8 FAM133B MBD1 RGMA PRMT5 SAXO1 SARM1 GATAD2A FLYWCH2 FANCD2 MEX3B KCNJ12 HADH EXOG SEMA5B SLC41A3 HKDC1 TMEM70 PPA2 MRPS28 GPR142 DYNC1I2 TEX264 CSKMT PSMC6 PDHX CXXC5 SLC9A2 STAU2 SLC9A5 TCEAL1 PLPP1 NAALADL1 AKR1A1 SAP30L FUNDC2 TNFRSF8 RNF146 WTIP LARP1 RIMKLA DEFB112 SLC25A46 WNT3 CCDC40 SYNE3 RPGRIP1L HAMP PPP1R7 NUDT14 CD96 CNRIP1 TSPAN17 LRPAP1 MGAT3 SLC33A1 ZNF287 UGT1A8 GPATCH11 POLR1A TM4SF18 VIPR1 KREMEN1 GADL1 PCSK4 GJB5 PLEKHN1 CTIF SUSD1 PIGS TPRN ZBTB47 NUDT12 KIAA1210 RRS1 RGS9 BPNT2 FABP9 KLHL5 PRAMEF2 EXO1 ALB NBPF9 NRCAM RNF167 KCNB1 LGI3 CCDC154 TBXA2R PELI1 AFDN TRIM22 HSF5 ROPN1 IMMT HS6ST1 OLIG1 GABARAPL1 TFDP1 UBE2N DACT3 SSBP3 EIF2AK4 SDK2 MAP1LC3A NRF1 FMNL3 CENPI SHISAL2A NLN SUV39H2 UBE3C RNF19A UBE2F DNAH11 KLHL31 PTCD1 C6 MTERF3 EIF4EBP2 ZNF614 PTGR3 ECH1 EPB41L4A MTAP FAM43A GCNT2 CYP21A2 FAM171A1 WWP1 FNDC8 MRM2 PRKAB2 FCER1G FIS1 TMEM185B ITPA MFSD2B RPL36AL SCD SGCD POC5 CENPA RASL10A SAFB2 CEACAM21 SURF1 NGDN GUSB MSL1 RWDD2B SLC22A17 VSIG1 NOL9 DNAJC7 PADI4 STX7 GNRH1 KYAT3 POLE2 HR NOP16 MRPS17 STX10 LEO1 OR10G7 KIF23 SFSWAP TBX15 TJP3 IRF3 ZBTB8B PIK3R3 SF3B4 NEFH OCA2 TUBG1 NAP1L3 MAX PSMC5 GPX4 ANKUB1 LARGE1 RENBP IQCK RIOK1 IMPG2 WNT2B RAB11B PPP2R2A NKX2-1 P2RY12 NBPF10 FGD3 DNAH7 PDSS1 CCDC24 VILL NINJ1 KRT77 DMRT3 SLC67A1 NUBPL PPIH PIGH TMEM59 MS4A15 CLCN2 ELP1 PYCR3 FBXO3 KHSRP YPEL5 LCN12 ERO1A MRPS23 SLC9A6 TIMP3 RAB3C KCP TXNDC5 ULK3 SFMBT2 NFKBIL1 LELP1 MOB3A CAV3 NUP35 MYOZ2 SFXN4 MRPL14 SLC38A2 SEMA4G NFATC2IP PIAS2 UTP3 WDR19 RNF103 DCXR ELOVL3 UTP6 SGSH ERCC2 ZNF233 PIAS1 ZNF26 MTMR3 TBPL1 GIMAP6 RASSF5 MSH6 SHANK3 RPRD1A PHLDB3 RPUSD3 ENPP6 PINK1 PDE4B NUBP2 RBM47 PPFIBP1 VCF2 CDKAL1 NPM3 STAMBPL1 MRPL9 RUMY2 G2E3 ZFYVE27 ELAVL4 ART3 MED13 NMB WRNIP1 NAA30 S100A12 MAU2 NUP62CL ZNF821 RFC4 QRSL1 NDUFV3 MYOC PIK3R2 DSCC1 TAF1D INPP4B SPACA6 KHDC1L RAD9B STK26 CFHR4 MTERF4 PLCB1 TDRD10 LOXL1 SLC24A3 UBA1 SERP2 PPP1R2 NAA35 KMT5C SCGB1A1 RASD2 STK36 CLEC4C TPK1 VIRMA NDUFV1 P4HTM PRDX3 ISM1 PAIP2 UEVLD MTX1 S1PR2 RBM17 PAX4 SCFD1 TUBB8 PSMA5 LYRM2 STARD13 MINDY3 GCGR SCN11A LAMTOR2 GPRC5B TRAF1 DTWD2 SKP2 THAP8 KIF3C LGALS9C ITM2B TARDBP PLCB3 C8B NSMAF TMEM181 PYM1 CEP97 TRAM1 RHOF SPMIP6 IKZF1 PICALM SCYL1 JAKMIP3 STING1 DCAF8L1 MED28 NOP56 ZMYND8 L2HGDH SMN2 TMEM218 IL6ST SCAF1 ANTKMT PSKH1 GNB4 ILKAP PNMA8B NUDT13 SLIT2 ITGB7 H3C10 TAF8 MAPK11 NPC1 HSPA4L KRT84 AP5Z1 IL1R2 RBBP6 JKAMP CGRRF1 TAOK3 RAB13 RAB14 SNTB2 RPS17 KLRF1 MPPE1 SLCO1B3-SLCO1B7 MASTL MRPL49 TMEM88 THAP11 UBOX5 RP2 XRCC3 RANBP3 RAB2A SFI1 RAI1 NUGGC ZNF74 ZNF780A VPS4A PROKR1 IL20RB USP27X HBP1 SRGAP2 PLEKHG3 CYC1 SEC61B GSTO2 PSD4 KLHL24 MTA2 TBC1D7 INO80C KCNJ9 FASTKD2 CCSER2 NPBWR2 SLK MSTO1 PIK3AP1 CEP295

Column: srep13413-s1.xls-Table_S2-Unnamed_11
Caption: Supplementary Tables S1-S5
Genes (636): MLANA ZNF765 PRRX1 RGS1 RBM3 ZNF80 FAM111B MLLT6 PLSCR5 PLA2G2D NFYA SNAPC3 PPP1R1C TREX1 DEPTOR CLEC9A PROM1 NBPF14 ZNF615 ZNF277 TES DNASE1L1 RABL3 PTPN9 NASP GPR161 LMBRD1 TRIAP1 POLR3B RNF187 STK11 PML TMEM39A SMYD5 PIH1D1 CGGBP1 PODN CFHR5 L1CAM SLC39A10 CHD9 FERMT3 MED9 SLC7A10 GDNF WWP2 NPR3 PPM1F RGL3 MBD3 TTLL9 VTI1B DMGDH SLC10A3 ZNF461 MIGA1 HAP1 NOLC1 MOCS1 RNF5 CXCL16 KIFC2 SLC51A IFNGR1 CYP4V2 GRIK2 GABRG2 PPP2R5C RALGDS C14orf180 RAD51AP1 VMAC OSBP FGD2 SLC25A52 CAPSL FCAMR GALNT14 PSMG4 URGCP TMC2 PRPSAP2 INPP1 PEX10 HDAC2 KDM4A LMX1A SGSM2 CALHM4 MRPL20 ZBTB17 JAK1 RBMS3 STX2 PARN RFC5 MRPL17 HEY1 GPR171 DNAH5 GRIK3 SOX10 ITFG2 PXDNL TRAM2 SUSD4 CFAP263 PHYHD1 SCNN1D SLC2A10 PARK7 SH3BP5L NOC3L DPH2 SLC44A2 MED4 PLEKHG6 PHPT1 SFPQ OCIAD1 NR1H3 CBS TRIOBP DYNLT2 SLC4A7 NCOA3 SLC16A1 NCK2 NSMCE2 RAB11A PRPF18 ERLIN2 HUWE1 USP3 SRRM5 LUC7L RBM38 MPV17L PTPRZ1 CHCHD7 CHRND MRPL55 HELZ SMYD2 WNT7B U2AF2 MYL4 DUSP10 ZNF276 RGP1 PRC1 ASB9 TRPM2 NOTUM TMEM65 MBLAC2 RBL1 NUS1 COLEC10 PSMD13 SMS SPINT2 PSMD4 ELOA TSEN15 TRDMT1 RSPO2 PAQR5 STIM2 RPL37A CCN4 PTPA PARP3 ST8SIA1 PROK1 LMO3 LSM4 MTHFD2L LRCH3 PIK3CB PSEN1 SSTR1 SRGAP3 SPPL3 GARIN1A PRKAR2A TIMM8B FGF10 GPALPP1 LYSMD1 KCNJ15 H2AC16 NUFIP1 ZIC2 NCAM1 PTPRG ARG1 KCTD20 MT1X TAT GOPC KIF3A CIB4 VRK3 LIX1L IL3RA S100A6 PRKAG1 DYNLL1 NKX2-8 TCIRG1 MRPL16 SHD PBRM1 SLC61A1 UBE2O PPID NSA2 CENPW KIAA1191 IREB2 RPL13 DZIP3 ZNF324 SPTBN5 ZNF784 FXYD5 PRR27 FBXL22 FANCA IL17REL P2RY14 GATA2 ITGA10 SIRT6 HMGB1 IMPDH2 UBE2G1 HNRNPC WFS1 NKD2 RBP7 NPAS2 POLD2 SGCE ASPG KRTAP13-1 ZNF174 MBD5 SHPRH PLOD2 HMGN3 FA2H LMO1 LCK PDCD4 NIPSNAP1 KCNJ13 SMPDL3A ING5 FAM199X CCNG2 MRPS16 TGFBR2 PDCD6IP SMG5 TPM1 UBA3 TCOF1 LGR6 PCBP2 C1orf141 WSB1 SPHK1 RSBN1L PI16 TBCCD1 NSFL1C KLF1 NUP153 ZIC5 OR10H3 RGS11 PYGO2 PPP1R1A TRIM11 FBXO36 TPD52L2 RRAGA KPNA3 ILK PPARGC1A LCN8 PYY SLC2A4 MAN2C1 ZNF879 STK35 RXRB CCDC191 KLK13 RANBP1 NDUFAF3 HTR2A MORF4L1 OGA NADK2 PEA15 HPGDS HCFC1R1 TMEM14A VDAC1 IL16 PLCB4 FECH RPL32 GRAMD1C GNPAT FRMD7 MAML1 RHBDL3 FANCI PDK3 NINJ2 CHP2 PAXIP1 MCRIP2 PRCP SDF4 HIC2 PPP5C RAPGEFL1 NDUFV2 VN1R1 CLEC6A LMOD1 GUCY1A2 CYS1 UGGT1 ZFYVE28 TOMM5 SEC62 NCOA6 SGSM3 RBM43 SEC23A PDSS2 NCR1 ZNF396 MICAL1 CYP4A11 LHX9 LIG3 VSIG2 RAD21L1 DCAF8L2 IPPK GBP6 NRBP1 RAB5A OR10J1 FCER2 ZSCAN4 MRPL44 SERINC1 ZMYND12 GABPA SNX2 L3MBTL1 HOXB8 SFT2D3 WNK1 PIWIL4 SIAH2 REPS1 LANCL2 DEUP1 LCA5 RHOXF1 POLG2 GPR156 PLXNA1 SPRR2D FPGT SH3PXD2A POLR2L TNIP2 RNF34 NEURL2 SI PPARA UBL3 NCBP1 DNALI1 SF3B3 RPP30 GTF2H4 SUPT20H HEPACAM PCNP GAL3ST3 LCOR ZNF385D PPM1L SEC14L3 RCBTB1 MSRB3 YPEL4 ZPR1 PDE7B USP20 LHFPL3 TGM2 RAB34 RABGEF1 NSMCE4A TMEM119 TMEM62 TNK1 HOXB13 RPN2 PRDM1 SNAP47 SMAD2 DEFB125 LRRTM3 RING1 TNFRSF19 TRIM14 FBXL13 TP53BP1 KHK MYLK TRIM7 GIMAP7 SDHAF2 ZDHHC8 SDR16C5 RBM28 PRMT1 MAPK7 KRT10 NIPAL3 NLRP10 ZNF827 ST3GAL3 MPL DPEP2 LIN37 PLD2 LCE3E TLE4 MAFG IKBKB PHF19 TMEM38B INTU SSBP1 CPNE6 SLC30A7 TIMM9 VIPR2 LILRB2 EPS15 SKIC2 NAA38 ECHDC3 PCGF1 TP53RK RABGAP1L ABRAXAS1 NMNAT2 MED29 LY6G6C CDK12 NIBAN2 RPS6KA1 SNUPN RBM11 TDP2 SLC25A42 LRRC8D OSR1 SLC16A10 PEX6 KRTCAP3 XKR6 PGAM5 PDIK1L PGLYRP1 HIRA SORCS3 PPTC7 UQCRQ HNF4G MON1A TINCR CLSPN OVCA2 PHF1 TRMU TMEM167A RABEP2 HES2 PABPC1L NMT1 PREB TMEM87A RFFL RPRM CNNM4 SORD MUCL3 GLTPD2 PITRM1 PHKA1 PODXL SLC2A13 TSPAN6 SNX21 DIPK1A ZCCHC3 ASB11 TSR1 ZACN RPS6KA6 KIAA1958 NKRF SIL1 MICU2 SCUBE2 ETFB TAB3 ELMO1 PGK1 POLDIP2 PDIA6 SLC24A1 GPC1 NOSIP SUMF1 TMEM205 NUAK1 NPEPPS MRPL35 TNNC1 SPIN3 USP18 PMS1 PFN4 RNF168 CD36 SOD3 UGP2 PSEN2 PRAMEF8 GPRC5A SH3BGRL3 NLRP11 MRFAP1L1 SAMD4B KGD4 ZNF343 TRPC6 VCP GSE1 MAP1LC3C PDZD8 BICRA NEU1 LYZL6 GTF3C3 KLK12 NFIA MEAF6 RBMX2 PSME2 MYBPH LDB2 PES1 GLRX2 PSMB3 MCF2L ARHGAP45 FBXW7 FOXD2 OR4D11 KIRREL2 ZFP41 STAMBP NAA40 HEG1 PTPN1 ZNF860 XRCC2 RPS18 SCOC RAB28 GNPDA2 ZNF853 KCTD7 COL15A1 TTI1 VASH1 SPIN4 SRPX NUP155 LRIG1 MEAK7 SAMD9 TCEANC WDR90 HSPE1 FAM20C TNK2 MFAP2 IRS4 CKMT2 TIE1 XRCC4 PDE6A FAM43B SLC35F1 FMO1 TSLIG1 MRI1 MAGOH SLC25A39 CORO1A PCDHGB3 NRN1L KCNA1 TMTC2 SGPL1 PRKCE PLCD1

Column: srep13413-s1.xls-Table_S2-Unnamed_12
Caption: Supplementary Tables S1-S5
Genes (586): CCER1 KIF3B SNX3 EDEM2 TBC1D23 NT5C CEP126 PGAP3 SNX27 PLEKHM1 DNAJC5B PEX14 OTUD3 RNF39 USP9X PDCD7 PPFIA3 CIAO2A UBE2QL1 BLOC1S6 P2RY2 SOX8 MSN PCDH15 OR1A2 NIN TMSB15B ZNF746 HTRA2 LIME1 TRIM43 HNRNPA1L2 HSPB1 RPL22 NDC1 WNT5B MEPCE COX7A2L NAGK MMP14 ZNF750 GULP1 TDP1 NSUN5 ZNF831 TPSG1 POLR3GL CNOT7 MRPL15 PIK3C2G TGFA KLHL42 DCUN1D3 THAP1 LMX1B MAP1LC3B TDRKH PHF21B TCFL5 DYNLT5 PRKRA NUP50 CCL16 ZSWIM3 RRP1B MCF2 SIRT5 PSMB7 PLBD2 ST8SIA6 MBLAC1 TNXB KATNAL2 WDR64 AREL1 DRC8 MAGEE1 FST SLC39A6 LTB4R2 TSPYL4 WASHC5 RYK RPP14 PROS1 ZFP62 MYH1 LMBRD2 RBM42 MSI1 CRELD1 ZNF792 PPP1R14B WSB2 MPZL1 TMC6 NUDT7 PFKM TCEA3 PLPP3 CIDEA SP4 RHBDL2 HPN POFUT2 NAT14 OR1E2 REV3L LZTS1 RETNLB SEMA3G TBC1D22B RSRC1 RPL34 MRPL34 TNNI1 TRIM46 SRRT EBPL RAB24 SYT7 PDILT PECAM1 H2AJ UCHL5 UBA6 MKX SERPINB2 TGM4 PIGG SDHA KRR1 TDRD7 LRP2BP TP53AIP1 CCDC17 LGALSL STAC PIGV DHTKD1 GNG2 SRP9 PTGR2 PHKG2 MSI2 THAP4 RHOBTB3 PLPBP RPL15 TMUB1 H2BC9 SNAPC4 MRPL2 UBE2T HS2ST1 TRAFD1 TMEM179B PIP4K2B PRDX5 TBC1D31 ZNF71 VOPP1 NFYC CFAP107 VARS2 LRRC28 TCP11L2 VWA3A RECK CTLA4 MUS81 REL PANK1 BKGD TM2D3 ZNF425 NUP205 H2BC3 ZNF649 PC LEMD2 ZNF444 IFT46 RSPH3 TLR4 KCNMB1 KRT1 TUSC3 SLC9A9 METTL15 GRK1 NKPD1 RNGTT MFSD8 HS6ST3 SDC3 SQOR ZHX2 ODF2L LAYN GPR25 NEU2 CXCR3 PROK2 FBXO21 UBE2E2 ZBTB8A TFCP2L1 PKD1 FNBP1L RCC2 SARS2 RPLP2 IL1RAPL2 TMEM223 KEL LPCAT1 FOXH1 STARD10 TXNDC12 RPAP3 NPBWR1 RFC2 OVCH1 RAB6A SPRR2E JADE2 PTPRE PLCH1 TBC1D8B OTUD7B ULBP1 SLC45A1 NAE1 KMT2E ZNF517 PPWD1 PCP2 C5orf46 TOP3B LRIT3 IFT172 SLC37A3 FUZ PEAK1 LRRC7 STX3 KRTAP13-2 SRRD SUV39H1 PARP11 CKM ROMO1 STRA8 PRR5 PGBD2 FGF2 TMC4 NANOG SGCA NEUROD6 MRPS22 PRELP MAPK10 VEZT POLG WDR26 ITGAM NRM QTRT1 RASSF4 GMFG PALD1 TTC39C NPRL2 PEX16 NLGN3 OIT3 PARD6G ZNF589 FABP7 TACR1 IL36A NUP54 SNAPC5 PHLPP2 RABGAP1 SNX33 SYDE2 MRPL51 TMEM35A VWF SELENBP1 OR4K2 TBC1D3B NAA38 YIF1A ZNF212 RABIF ZNF586 NPM2 MPV17 NSD1 ZNF470 UACA UBE2Z PCNX2 ZNF530 FEN1 ST6GALNAC1 PLEKHG4B THTPA ATF5 ATP5MK RPS6KA4 ID4 SNPH HYI HCN2 SETDB2 PPIP5K1 SPDYE3 IGF2BP1 SNW1 SOS2 CEP41 SYT9 RIC1 INPP5D CAPS KDM4E SLC35F4 PPAN HCN1 KDM6A CYP8B1 OTUD6B RNF115 NELFA INPP5K HACD3 EHHADH CRYAA SYN2 TBX18 MAP3K4 FGF9 USP9Y PPP1CA IPCEF1 MNT TUBGCP2 TMEM64 SNX12 WASF3 SNF8 SYNC RAPGEF3 MADD CARMIL1 PFKL LY75 NPTXR POP4 TRPV3 CYBB DEPDC1 WBP2NL MYT1 SLC35D2 UBE2E1 ARB2A KIAA0753 LAIR1 DHRS7C DNAH6 PSMD9 FABP5 MAP4K4 STX6 BLTP2 PRKD3 LETM2 SMC2 FLNA FMNL1 TBC1D2 RASA4 XAF1 EFHC2 TRIM28 SALL1 KLHL9 CDC23 ZDHHC7 RMND1 SLC17A4 DNAAF4 PNMA3 RNF113A PRX TSPO HABP4 EIF2AK2 PPP1R9B MED13L ZC3H12B HOXB9 SETD1B MRAS GINS4 ICOS SMAP2 RPAIN RUFY1 TTLL6 LHX4 NLE1 GAP43 COXFA4 PFDN6 FGF22 UNC45A PTPRA TET1 RPS3 SRP54 USP54 RAB1B TCF25 RIC8B PAFAH1B3 NHSL2 ZNF10 ASB12 XPO5 NKG7 PCDHB4 DEFB126 IPO5 LYN PRSS3 RAC3 QRICH1 USP5 SLCO1C1 FYRD1 LIN28A RNLS ZNF497 GNPDA1 MCM9 EPG5 PHF14 PRKCI FBXO2 USP19 RHPN1 MT2A RBPJ HERC1 PPA1 UBE2G2 TTYH2 KLHL17 GIMAP8 SRM SORBS1 SAAL1 RUNX1 UBAP2 USHBP1 MIB1 RND2 RAPGEF1 PRRG3 PDK2 PLIN3 ZFYVE19 MARK1 VMA12 PLEKHA5 STARD5 CNOT9 GPRIN2 NEK10 SORL1 PIP4P1 STK3 SPIN2B PLCXD3 EPO MAT2B TMEM161A SLC35H1 LENG9 RNF215 FCRLA SEC23B EIF2B2 OXCT1 MTFR1 CDK13 LINGO3 MAL PPM1B ZDHHC22 UBQLN2 RPL18 DHRS11 SLC35B1 TMEM108 KLK3 KHDC4 NUP98 TMEM158 SNRK ZNF410 UBE2D4 MMP19 TMEM169 OLIG3 NPHS1 EFNA2 H2AC15 MRPL21 HDGFL3 RCN2 ZNF69 FBXO17 SETX DUSP28 NCAPH2 PTCHD1 MBD4 EDEM1 HNRNPA0 CPN1 FGFR1OP2 SUPT5H SYNE3 RNASEH2A NCOA5 GDF7 FAM124A GBGT1 PHOSPHO2 MED12 SUGT1 SPOCK1 RUMY1 NDUFAF2 XPNPEP3 TRAK2 LY6G5B TIAL1 ZNF335 RBM4B EXOC6 NXPH3 PA2G4 TRIM15 SDHD POLK TRIM34 TSHZ1 PPP2R2D DBP ARID3C PEX3 POLL SMARCA4 MTERF1 TYROBP CFI MAGED2 THRA HEPN1 HAUS3 ZNF628 OSBPL10 CYP4F2 PTGES3 UPK1A GPBP1 KIZ

Column: srep13413-s1.xls-Table_S2-Unnamed_13
Caption: Supplementary Tables S1-S5
Genes (529): TMED7 SKIC3 GATM PCLAF MARF1 WASF2 WDTC1 ETHE1 SARAF PTPN4 RPS5 ADGRF3 SKAP2 SUB1 NUDT16L1 TRIM65 MMP2 LRRC8A DLGAP5 MCTP1 TNS1 PHF13 PNPO NUDC SLIT3 PM20D1 PAN2 PLCL2 TMEM130 TRIM48 EMX1 PLA2G2E TMEM128 ZNF441 ASB14 NNMT TRMT10A KCNH8 FER PPP1R16B LNPK TBX10 NOL12 PAPOLA SEMA4C SERPINB6 SDHB VPS52 RP1L1 NPFFR2 HOXD1 MKNK1 STRN TAF11 TSPYL5 PARD3 ZNF692 UBB OFD1 POLR3K SUMO1 KBTBD3 JCAD SPHKAP GNGT2 UBA7 STXBP4 TRAPPC12 H2AZ2 MRPL27 BAAT PARS2 OR2D3 HSP90AB1 SCN3B BLOC1S5 TTC3 STRAP ST13 KIF24 PLCZ1 SERPINB8 WNK1 SLC25A14 MEFV LRRC4C SNRNP27 HIVEP3 RAD51C RNASET2 RTF1 TMPO PPP1R13L GPR157 PRDM11 ZNF112 SBNO1 STRN4 RNF217 SLC66A3 ZNF79 R3HDM1 EMC6 RNF32 IFT52 PUM1 NUP85 HHIPL2 MAMLD1 MRPS35 PLPPR1 IKZF5 SORT1 TOX2 GRAMD2A ZBED2 TENT4A GPSM3 VNN2 TINF2 TGFB2 SUPT6H NOB1 MKLN1 CXorf65 SIPA1L1 PLA2G1B MTCH2 SETD6 RFWD3 MBIP RPL35A SLC30A10 CEP162 HNF1B MRM3 PTTG1 MON1B UPF1 DIAPH2 PALB2 ZNF813 RAB3D CFAP141 HSD3B7 SPEG SCRN3 PPEF1 SCAF4 PRKD2 SERF2 PCED1A FUOM RRP7A RPA1 TPBG UBE2J1 TET2 OBI1 PPP4C PHF11 TRIM56 RPL22L1 STOX1 TMEM26 KIF27 PTGIS ID3 SV2B POLM UTY RABGGTB ZG16 TRAIP LIN28B PEDS1 TMEM123 ZMYND11 MAJIN ZNHIT1 FGGY RUSC1 RNF150 ZMAT2 LIMS2 HSD11B2 RAB25 CLTCL1 IGFN1 TCHP TBL1XR1 PRICKLE3 VAPB TMEM140 TFB2M RBBP9 TGM7 FAN1 DMRTA1 THAP5 MUTYH SEC22B NPHS2 TP63 FXYD6 MYSM1 TACC2 RNF123 RIOK3 TMEM54 ZC4H2 PARL FADS2 SNU13 PRSS27 RAB5C GMPR2 RBX1 SNX18 MTPAP PTTG2 MACROD2 KCNH3 CRYM TCF7L1 PACS1 ZNF471 HMGN5 ORAI2 UBLCP1 TOP1MT RBM45 VTA1 STAB2 LILRA2 PTPDC1 RAB29 NELFCD RELL2 NLRP5 ADGRE1 RAC1 RPS10 SCD5 PNPLA7 WDR1 TMEM219 SETMAR OR1S1 MEF2C ENTPD8 NMU PRPF6 ETV1 MLC1 CP RAMP2 SLC39A7 VBP1 RUMY4 SHARPIN PSMB4 RAF1 TLE3 MXI1 NCALD MCM8 COP1 OR12D3 TFEC ZNF77 REV1 NOVA2 NEK11 IDI2 PHRF1 RPP40 NECAP1 PILRB WDR46 KATNIP HYDIN IQCH ZNF672 MRGPRD MAZ TKFC GPR137B CEP350 MRPL38 KMT2A SATL1 VSIG10 YARS1 GTSF1L MBD6 LRRC19 FAM25A MED1 RIMS3 ZNF155 SURF6 LUC7L2 SLC25A36 SEC14L4 MYH8 ZWINT ZNF324B RAB7A NANP OPA3 SYNJ2 TXK SNAPC2 NEUROG2 MOB1B MGP SRPX2 LCE3C NBR1 NDRG4 SSB RPL28 TJP1 FNIP1 ZNF8 ZP2 EPHX1 NFKBIA PRR7 FAM186B TST TNNI3 PGBD3 CIP2A ZFPM2 KRT2 DRC12 LPP MESP1 IGF2 GART HERPUD1 ALKAL1 PHF2 HHATL CTBP2 SLC43A3 SP6 RABAC1 SH2D1B LINGO2 LTB4R PIN4 TAF1A RNF212 GPHRB PPIA PMEPA1 VIT ITSN1 ITGA4 PREPL PRPS1 PDGFD HLA-DOA PRKRIP1 PTRH1 FRMD3 NPAT TOR1AIP2 PARP8 MKS1 ZNF229 ZBTB45 MCM3AP SIRT4 TESK1 SLC18A1 PHACTR3 PRPF39 NUFIP2 VWA1 PNPLA4 NCOR1 UBE2D2 RFXANK UPP1 GRAP2 GZMK PSMA1 SNX4 VMO1 NPR1 SNRPN MTRF1L WDR43 ZP4 P2RX1 RAD51D RPL3 IGF1 P3H4 SYNJ1 OTOS UPK2 PLEKHB2 NOXA1 KLHDC10 ECPAS C19orf12 OR4X2 MTARC2 LRIG2 DEFB127 TUBAL3 TBC1D9 ZBTB2 MLLT3 POLR2I RTN3 SFRP2 NUP37 SEMA3D SEC13 THYN1 RPUSD4 GOLGA6D TTC32 FN3K NDUFA12 RCHY1 WDR44 UQCC1 RPL35 RXFP1 GAL3ST2 PPM1D ZBTB46 TPCN2 PAK5 LYVE1 NACA2 PRF1 MRPS18B PROX1 IGFL1 PHF3 GABARAPL2 SRSF12 SOX9 TM9SF1 TMEM156 PBX1 CD1D OR10H4 POLR1C SGTA ZNF629 IL4I1 GPRIN1 PRSS23 PCDH10 UIMC1 SDCBP2 TEX261 MORC4 TCF15 ERLIN1 IFT27 TMEM175 NDUFB1 DRC9 TMX2 PLEKHA8 SCN4B ADGRE3 RAB6B USP51 SPACA7 LYPD3 SLC60A1 ZFPM1 PECR TCEA1 STRADA RECQL NOD1 NICN1 OSGIN1 NR2E1 QSOX1 RUNDC1 DOK2 ZNF500 LNP1 LRBA GPR34 IFNAR2 SRSF2 CFAP45 PIGZ TAF1B CA6 GNG3 ZBTB22 FMO4 UBE2D1 LNX1 CNDP1 RACGAP1 SIRT1 CLDND2 RPL17 CNEP1R1 UBTF PRMT7 MRPS31 KLK4 ZNF366 SH3RF3 POLR2F DRC11 PARD6A PMS2 TMEM60 ABRAXAS2 IL1RN TSTD2

Column: srep13413-s1.xls-Table_S2-Unnamed_14
Caption: Supplementary Tables S1-S5
Genes (461): GOLGA6L10 TIPIN MAP3K7 SRSF10 CREB3L3 SERPINB7 CNOT12 FCGR2A SIRT3 OTC MTHFSD FAM53A WNT2 HMGXB4 TDRD5 PKDREJ POMT2 DMTN MSH5 TNKS2 TRAF3IP2 SRSF8 PTGDR2 HMBOX1 ZNF148 TP73 ZNF785 SLC25A47 RPS11 ZNF564 NANS NARS1 ZNF771 TNFRSF13C RGPD5 THUMPD3 ZNF512B TRIM68 TMEM50B SATB1 ZNF438 OR10A3 SLC25A34 PSMA4 PRKCH PHACTR4 ZFP92 ZC3H18 KIF6 RNASE1 MPZL2 USP38 OR51M1 LIMS3 ZFP36L2 NPY2R ZKSCAN8 MFAP5 KIF19 KIAA1586 FOXRED1 ZC3H4 KCND2 TXNRD3 PDE7A PDS5A ZER1 TNMD RER1 SPTLC3 FDPS PNKP OR2B3 PARP15 TMEM79 NUDT11 TAF1C OTOP1 ACP7 SFT2D2 STT3B TGOLN2 OR2K2 RASA2 SESN1 HCLS1 FABP2 USO1 SRA1 DARS1 RIPK1 NACC2 WDR77 KCTD3 R3HCC1 NIT1 USPL1 NHLRC4 SCO1 RNF14 OSGEP ZNF527 PNLDC1 PRKDC RDH13 TRAPPC2 SLC9B1 OR5AU1 POLH PABPN1 RPS19BP1 RRAGB ZSCAN21 ZNF816 MRTFB KPNA5 UBE2Q1 NSG2 THAP6 MS4A4A MEIS1 YIPF3 VSIG8 GALM GPN3 LRFN5 TNNT1 SFRP4 LCORL PNN TTYH1 PATE4 NLRP3 NTNG1 IL33 SUMO2 KRT7 MYEF2 PBX4 NUDCD1 TFPT SLC7A6OS RPP25 NBPF3 SYNE2 SMCHD1 TUT1 RAE1 RCC1L ITGB3 TRIM49D2 ZDHHC6 PHLDB1 NFAT5 RND1 HSPA2 WDR7 PDPR KDM1A LIMCH1 SYNJ2BP PRDM6 LDHB ZSCAN5A POM121C MSLN EXOC3L4 MYLK3 UFC1 FCGR1A RFTN2 TWIST2 CCDC60 SNRPA1 PCDHA11 RAB3GAP1 TAS2R8 ST14 MTA1 NUMA1 ZFP14 RIOK2 CALB2 TRIM59 SNX19 PSMG3 RHEB TGFBR1 REEP4 TC2N JUP RTN4 KLHDC8A CNTFR TENT5B LRRC23 RPL29 E2F2 TMED1 TPMT KRIT1 STXBP5L RRM2 OLFML2B RNF141 RASSF3 HSPA4 SUGP1 PNP SLCO2B1 SAMD1 KRT37 PTGR1 PRR22 POLR2J MAP3K9 FSHB C20orf204 SDC1 PHF20 SDHC PAF1 SDK1 ZNF285 C1orf87 TTC39A PTPN11 MRPL52 SIVA1 RHOBTB1 RAB36 TMPRSS11B KIF13A POTEH KPNA2 SEC22C TSPAN5 WHR1 SH2B1 PDCL2 PRODH GBA3 SFRP1 NHERF4 RPL4 MTMR12 SLC28A2 RELA YIPF4 DEFB129 NME3 RANGRF SARNP ZNF254 ST6GAL1 ZNF787 POFUT3 SVIP CFHR1 RAB30 ZCRB1 IGSF22 ILDR2 SLC35D1 GYPE TRPT1 LGALS8 SMAD4 ST3GAL5 SYF2 CRISP2 ZNF7 TARS2 IFNG PTGDS WNT11 GPR65 FOXB1 PBXIP1 OXTR MRPS24 BBIP1 RNF207 SPATA20 GSAP TCEA2 H2BC13 SH2D3C LYG1 ZNF430 ZBTB42 TNFRSF10A PTBP1 PFDN4 TIMM10 SPAG16 H2BC11 SLC25A35 GNB5 PGM5 ASB15 NDUFAF4 SLC39A3 KCNK12 SH3RF2 ROCK1 CCDC78 EBI3 RBFOX3 ZNF208 MSL2 TRIM71 NELL2 UPRT MRPL41 TAF7 MND1 MCCD1 IGDCC4 SNRPB UBQLN4 NOL7 PCID2 SOCS7 PAX2 EPHA10 PCDH12 THNSL1 MTX2 NTRK2 PCDHB6 SSBP2 GLUD1 SHQ1 MYO7A LAT ODF4 TOMM6 KLHL38 PUS1 PCGF6 NDUFB6 THNSL2 ZDHHC4 KBTBD8 RSPRY1 NECTIN3 PCDHGA5 USP32 TDG GLDC SLC26A2 OSGEPL1 HACD4 IRS2 ZCCHC24 SLC25A6 SERHL2 PIGQ TBC1D4 LPCAT2 RAET1L NFRKB OR1A1 MYO9A NBAS PLP2 IGFBP4 RPL5 PI4KB SLC17A5 HSPA13 DEPDC7 F5 GPHRA COX6A2 UBR2 TUBGCP5 NSUN4 ZCWPW2 SNRPA RNF4 USP21 GPRC5D VDR TUSC1 SYNGR2 RSPH6A FGFBP3 ZNF282 RPS6KA5 OTUD6A TRAPPC6B IL10RA TRNAU1AP RPL37 TGIF2 FAM91A1 PEMT HHIP MAP4K1 WDR45B HASPIN NPHP4 ZNF687 ZNF395 HOXD3 TIMP2 TPRKB PLK4 PRORP KCTD6 ROR1 LILRA6 EHD2 CPN2 R3HDM2 UTRN TRAPPC10 KLHL22 RYR2 RPS6 VAMP3 ZNF426 PAQR7 POLD3 KCNIP3 ZNF777 RAB31 ZNF562 TTLL11 TRMT10B NFIB U2AF1 PRMT9 RMDN3 RPS16 UBN1 RNF208 SNCAIP TMEM138 SREK1IP1 TMEM106B SAP130 PSENEN ZFY TFIP11 OR1G1 NECTIN1 SH3GL2 SLC35E2B PGGT1B LEP SVIL WDR70 NT5C3B ESF1 PARVA NCKAP1 IMPACT MN1

Column: srep13413-s1.xls-Table_S2-Unnamed_15
Caption: Supplementary Tables S1-S5
Genes (414): NECAB2 TUBG2 TBC1D1 RPTN TSPAN16 SNX14 OR4Q3 SRGAP1 SUCLA2 RASSF2 GSDMB DCAF17 POU3F4 ZNF32 PGBD1 SERGEF IL2RB ZNF696 SLC25A17 VLDLR LRGUK ZFP82 IPO8 MRPS34 KRT13 NDRG3 TLR10 ZNF221 MYCBP2 OR9Q1 NXPH2 ZBTB4 KAT6B NTAQ1 SLC26A11 SERINC3 LRRN1 SH3BP1 NIPA1 OR1I1 LAMTOR3 PUF60 IL6R RIN1 SLC25A20 TRNP1 NT5DC3 LTB FCGR3A SEC61G TRIM26 INTS8 SDHAF1 UQCR10 KLRK1 PCOLCE TMEM167B RGS7 C16orf78 RSAD1 PGAM1 KLC3 RHOT2 SEMA3A TRIM62 PLK2 SLC7A3 TMEM92 DGKK TBC1D5 YIPF6 LRRC71 PRPF8 RNF139 TPM2 TJAP1 MRE11 NDUFA10 TCEAL2 PDAP1 PLA2G6 XRRA1 SMARCAL1 RTL5 SDF2 TDRD6 PISD CCN5 MUC1 URB1 ZNF584 FGR PDGFB QSER1 GTSE1 PDE1C PGAP2 RXYLT1 STAM LATS1 MRPS5 ZNF200 MYOM2 PTPN12 RNF145 PGAP1 ZNF706 TXNDC15 PCCB CFHR2 MED23 SLC25A4 PDRG1 MRPS11 TESPA1 HLA-DMA HSPA8 RPS12 P2RX2 SLC16A7 ICAM5 NKAPL GJB6 SNRPD1 RPUSD1 DESI2 LRRC58 RPS8 MAN2A2 ZMIZ1 TMEM192 ZNF311 VDAC3 FNDC1 ZBTB9 RGSL1 UFM1 ZNF250 NR1H4 MON2 LRRC24 TMEM131L UCK1 USP28 RPL6 SLU7 IL12RB1 ASB16 RPS3A PNPLA5 SERPINB13 CFAP97 RPS21 TM9SF2 ZNF680 LCN10 H2BC14 MXD3 SLC35A5 LSM11 SSNA1 PRPF40B SENP5 PRRG4 NDUFC1 SYTL4 SMARCA1 SURF2 LRRC25 TBX21 CTXN3 TMCO4 VPS37A OAZ3 PAM16 SFXN3 PTN TAF9 PKP4 NECTIN4 MOB2 MCM10 ZNF572 UBQLN1 VIL1 PRSS36 KCNG2 SPSB3 MTMR9 H2AC18 SF3B5 FAM133A TARBP1 SEC24C CNMD RPL38 POLR3A TP53I13 UMOD RNF186 RS1 TMEM71 ZNF423 MS4A3 BLTP3A CMTR2 UBE2I LMLN RHCG KRT25 LCA5L SCAF8 IRF5 DROSHA GPHN GPATCH8 PSRC1 POLDIP3 SYT1 UCN2 SNRNP35 NUDT4 CLASRP DNAJC12 GALNT9 VAMP7 RNF144A MSANTD4 NLGN4X PKN2 DRC3 VAT1 PCSK1N TPP2 SLC27A4 REXO1 XBP1 TCTN3 POM121 SLC4A3 GPX3 THUMPD1 CA5A TRIM49 TPRA1 RBKS YEATS4 NOD2 STK32A STK24 RPL36 ODF2 TINAGL1 USF2 ZNF519 FRZB TRIM44 SST ALYREF TIA1 ZNF22 SLC12A5 ZNF431 SMYD4 ZNF684 F9 SKA1 SPRY1 NCOA1 TMEM69 NCOA2 CD164L2 CBLN1 TRAPPC6A KHDRBS1 MIEF1 TMEFF1 PDZRN3 ZFHX4 NRROS GALT PDCD2 ZNF273 NUP93 PRR14 SEC14L5 MYRIP TRUB2 ZNRF2 TSG101 NUP133 RIPK4 SENP1 WDHD1 SLC48A1 GABRB1 ZNF181 SMARCD1 COX7A1 RPL36A PRPF40A MMP27 TRADD FXYD1 AFG1L NCR3 ZSCAN2 PUSL1 RBM10 HES6 MPPED2 SHISAL1 EPS8L3 SLC16A11 ZNF574 NDUFB3 SLC16A6 SOX12 NUP43 ERP27 TMEM187 OR4D2 NUBP1 NUDT10 PHTF2 PRDM4 RANBP17 MPZL3 SSC5D OR2Z1 TARBP2 PLEKHH1 TAF1L KBTBD4 SLC25A12 PSMG2 RGMB POU3F3 TBP PRPF38A PLA2G4D RB1CC1 DNAAF10 STK33 RFX8 TMEM68 SGMS2 SIRT7 PEX1 YPEL1 LZTFL1 UTP14C CCDC81 SYT10 GDA SCX PRDM8 OLFML2A SNX5 TADA3 NXNL2 TMEM45B S1PR1 ZNF555 PRUNE1 WDFY2 TTC27 MTMR7 STC2 VRK2 PPP3R1 TM4SF20 RASL12 ZBTB14 TMEM45A PRR13 SNRNP70 TTYH3 TRIM37 RSU1 PHF21A IMMP1L LHCGR FCMR EEF1A2 GLYATL1 SMPD2 SYMPK VANGL1 EPB41L2 TPM3 PTGS1 TMEM144 ESR2 SNRPG IP6K3 XDH TRIM2 GAL RHOBTB2 CST1 RBMX UBE2L3 LRRC27 RNPEPL1 KIF5A CYP1A2 SYCE1L RHOJ SDC2 GLUD2 TRAF7 PPIP5K2 HCST

Column: srep13413-s1.xls-Table_S2-Unnamed_16
Caption: Supplementary Tables S1-S5
Genes (375): ZNF641 SMAGP OR51B5 TERF2IP SLFN12 PRPF31 MYH11 PAK3 KLB RBM34 USP7 SLC23A2 SPMIP3 PPP6R1 NDUFA13 STOX2 HLA-DMB DPYS PSTPIP2 SCARA5 SDR39U1 AKAP17A MRGPRF RUNX1T1 VPS53 HDAC6 ASB5 CPT1B SPEF2 TTC1 TPH1 SNCB RPGR TUBGCP6 YTHDF2 USP10 STIL EYS CIMAP1D ITGB1 TIMM22 PALLD SLC6A14 ZNF284 RNMT PNMT RSL24D1 HEATR5B ZNF714 STON2 TMEM143 TMED9 VAMP2 SPG21 TSFM TMEM165 PDHA2 METTL16 ERN2 H2BC21 MBTPS1 SPATS2 ZC3H15 CPB2 SPARCL1 ZNF135 ZNF620 FOXI1 LIN9 ZNF511 USP12 VPS37C SUPT7L DCAF1 TMEM209 HSPD1 THOC3 PGM2 SPPL2B FAM194C TCEAL8 MCOLN1 RASD1 SDCBP THOC7 SRRM1 MYBL2 PEG10 PRTFDC1 RCN3 CFAP184 TTC8 ZNF469 RPL39 RASGEF1A ZFAND2B HAGH PCM1 CMKLR2 NMT2 ZFYVE21 SMC1A MFNG TMEM17 TNFSF14 RTP3 PIGC KRT26 OR7D4 MTG1 RBMS2 SCUBE1 ZNHIT3 SLC10A6 NLRP14 MORN2 TBCK TIAM2 RIPPLY2 ZWILCH GRM1 LRRC43 TBC1D17 PDXK CIDEC KCNH6 TAF6 RANBP10 LHX1 ZNF552 FGA POU3F1 ZMYM3 UNC5C SMURF2 SPC24 ZFHX3 RAB11FIP5 TET3 PRAC1 WDR45 NEBL PTOV1 TXNDC17 TSSC4 ISYNA1 ELAPOR2 UBE2Q2 LRRC34 ITGAL METTL3 UBE3A SLC12A3 MAN1A2 NDUFB4 TSNAX GSTZ1 LUC7L3 TRPC4 NR3C1 MYBPHL ZNF646 BORCS5 TMEM208 SNX17 SLC6A9 KCNQ5 DNAAF6 NCAPH KIF21B ZC3HC1 RAB3B RLF RNF20 GUCA2A PAGE4 SIAH1 PABPC3 RASGRF2 NAA16 TTC7A XYLT1 PPP1R13B OXR1 MEF2B TCTA REEP5 TADA2A THSD7A HOMER3 SGPP1 PMS2 OAT PPP4R1 SNURF SBF2 LRRC56 TAS2R3 PTS STAT6 ZNF557 THEM4 ZNF883 MAP3K2 OR2Y1 RAPGEF5 ZDHHC17 H3C1 HLA-DRA PRPF38B ZNF253 RPS6KC1 YWHAZ SCN3A STIMATE PDZK1 NECAB3 SYNDIG1 PDF RSRC2 TFDP2 TACC1 SLC39A4 TLL1 TTC23 SLC2A8 TARS3 RGS18 TLR9 ORC5 UBL5 TRAPPC5 TAF4B NAT9 SRSF6 RARG TIGD6 ZBTB7C USP24 OR51B6 UQCRC2 ZNF414 PRRC1 TBL3 MED20 TIMM50 THOC6 HTR4 DDC SCNM1 PLCG1 SSRP1 ZRANB2 GABRD ZNF99 PHIP SPINK7 PPP3CB KRT4 PARD6B RNF31 SGCG PATE1 PIP4P2 TAF1 SNRPF GLYAT SIGLEC1 PSAPL1 WDR75 SERPINB1 WDR47 SNRPC ZFP69 ESCO2 POLA1 NLRP6 ZNF707 RBM33 RPSA2 TTC12 TECTA SMARCD2 CES1 RALGAPB NR6A1 EDDM3B P2RY10 GAPDHS DNAJC27 SULT1C2 METTL13 MAFB RBM4 OXNAD1 RPL8 MCTS2 STK16 LMBR1 RAD17 ZNF540 PLCE1 SPINK8 YAF2 NRTN TIFA ZFP90 LRRC37A3 SELENOV PIAS4 FLVCR2 SSX2 MAGI1 CFAP61 METTL9 SLC15A4 RANGAP1 MUC15 PYHIN1 IQGAP2 ZNF418 TRMT112 PPP4R2 STOML1 UBXN4 SCYL3 HECW1 TCEAL7 TRMT2A RPL7 SLC25A26 FOXE1 XIRP1 XYLT2 SCRIB MRPS7 PDGFC KLK10 RGS12 LEMD3 EXTL1 PRDX4 CALHM6 MDH1B NDE1 DYNC2I2 DPH7 PHOX2A RPS14 STUB1 KLHL7 GSTCD TTLL4 ITK OR4K14 ITGAV ANOS1 HLA-DPB1 NEK1 MUC21 KIF11 PIK3R1 MDFIC LRRC37B ZNF433 AFG2B ZNF101 TMED4 PAFAH1B2 GDF2 HTR2C CYP2E1 CST2 SCLY UNC50

Column: srep13413-s1.xls-Table_S2-Unnamed_17
Caption: Supplementary Tables S1-S5
Genes (335): KLK2 LAMP3 WDFY3 TLN1 CYP2C9 ZFC3H1 YBX3 ULK2 UTP15 NOL10 NKX3-1 SLC45A2 ZNF671 OR1E1 SALL4 TP53INP1 TMEM39B RUFY3 IGSF6 LSM1 PDHA1 OCM2 RPS6KB1 SLC13A4 POMGNT1 FGB GSDMC TPST2 FSCN2 OTUD1 TRMT2B ECI2 OPTC U2AF1L4 PIP4K2C TBX20 H3C2 SERPINB9 PAIP1 KLHL6 RGS20 THSD7B TNIP1 EZH2 TEX10 ZNF835 NPIPB3 MAGI2 IGSF11 KLF15 RHBDD3 SYNPO NUP160 LUZP4 ZNF319 TAL1 SOX6 OVCH2 WRAP73 HS6ST2 ZNF274 ZNF483 STAC2 S100PBP P2RY8 SENP8 TBX3 TYK2 WNT4 MRPL50 PLAU YIPF5 TELO2 PANK3 SLC16A12 ZNF354C PTGES RIOX2 TLCD5 KIF9 SLFNL1 PAX8 OGFRL1 GCA PRSS22 GOLGA6C SPTB ZNF207 ZNF160 NAPSA PCDH7 TYMS RHOV CFAP47 QPRT VAV2 DNAJB13 OR4X1 MLLT10 NDUFB5 PDGFRL GSTA2 TPCN1 PTGER2 KIF14 ZMYM4 RARS2 C21orf58 WDR72 TRPM7 HINT2 KCNS3 SLC29A1 ZNF639 RPLP1 KCNJ5 SH2D4B OR5AC2 TCEAL9 TLE2 RPA3 TEX101 SPART PLPP4 WFDC1 SPRY4 PATL2 NDUFA1 SNRPD3 TUBGCP4 SLFN5 OR2A1 RWDD1 C8G ZNF211 OTX2 RPS13 TATDN1 S100A2 NONO MS4A14 INO80D RASIP1 PTPRO SPACA5 KRABD4 SP1 ORC1 TASP1 TMEM222 VPS11 PHOX2B ECHS1 KLRB1 TTLL1 NME5 EIF4E1B IFT54 TICAM2 PPP1R42 HLA-DPA1 MCPH1 PGF N4BP3 TNFRSF9 USP14 HSPB9 LAMA4 ZNF576 TBC1D25 COL5A3 TCF20 CAPN15 RPL7L1 KRT78 ZFAND1 KRT27 SRCAP RAPGEF6 RBFOX2 RPSA PDP1 OR8B12 RABL2A RFLNA ZNF627 OXER1 ARHGEF28 ZNF154 ZNF524 GTPBP10 ZBED5 SRR NEMP2 ZHX3 SEC16A GDF6 RPRD2 SLC39A13 RNF126 RPS6KA2 SLC26A9 EMC2 TMEM198 STYXL1 ZBTB33 PAWR BPIFA3 ZNF428 RBM25 ZBED4 LEPROT PCDHGA4 HNF1A TMED5 IHH RFX1 UPF3A LCP1 PABIR2 ZNF568 CYP4F3 RPS4X PHC3 ZNF593 SNX29 GLIPR2 FAM151A TRIP6 PRSS35 TOB2 TBCD WDR83 PDZRN4 SAMD3 TRERF1 TBC1D10B SERPINH1 RHBDD1 ZSWIM7 UBXN6 SMURF1 PCNX1 OR4D5 SLC6A17 FABP4 VRK1 PPP6R3 NFS1 SECISBP2 PUS7L SLC35F2 TCF19 CST4 TRAK1 SBDS POU6F1 GUCA2B UGT1A1 ZRANB1 REM1 SLC25A37 MORC3 UBE2W TMEM200A ZNF653 MELTF NELFE SPINK9 UFSP1 EMC4 TNRC6A FUT7 TMEM161B NEK4 ZBTB5 DNAAF1 MIPEP RCAN3 TRIM52 NPHP1 PCMTD2 CHST4 PRG2 SULT1C3 PPHLN1 SEMA4B NUDT1 MIEF2 SIX6 SEPHS2 TRABD FITM1 SUMF2 SLFN13 VPS13A WDR82 TMEM184A P2RX5 YAP1 SNIP1 GGCX TSKU TP53 UCN3 VPS28 TRIT1 VAPA SLC17A7 NDUFA2 SPOPL MYL9 RAB10 PURB SETDB1 FXYD2 TOM1 ZNF668 UHRF2 NME7 DNPH1 SNRPD2 SEMA3C UBXN1 NRIP1 SNRNP48 KRT5 ZMAT5 NDUFS6 SERINC4 PLA1A UBE2M BOLL SART3 XKR5

Column: srep13413-s1.xls-Table_S2-Unnamed_18
Caption: Supplementary Tables S1-S5
Genes (305): TMEM115 ROBO4 TAF4 SF3A1 ZNF362 RABGGTA ZNF280D RAB3IP HVCN1 RRN3 C10orf71 ZNRD2 MS4A7 PPIE PPP1R12A RANBP2 ZFYVE9 PTER TOX4 RAD52 SLAIN1 TRIM39 UBXN11 SPRY2 NR2F2 PTPRT HHLA2 PRPS2 TMEM43 SPACA1 CST5 PUS3 RAET1E RBM22 GABBR2 ENPP7 UBR3 SLTM MORN1 HAO2 SNN SEMG1 RGL4 DUSP26 GIPC2 GRN SCARF1 TTLL7 ZNF16 PIH1D2 TCF4 ZFP91 SYCP1 PDCD1 SLC44A3 SBF1 JMJD7-PLA2G4B RPS15A RBM39 TTC7B SAT2 SPRED2 OSBPL1A ZNF532 STXBP3 GPR143 LMAN1L PAIP2B SOCS5 ZNF35 SUGP2 YME1L1 REST HSD3B1 SPINT1 RAD18 THBS3 DRC1 CEMIP2 PHAX KCNK5 NXPE4 INHBA USP40 RAG2 SNX30 ZFAND6 DYNLRB2 NDUFS4 OGDHL MTBP MTFMT TMEM18 HMGCL SFXN1 VPS25 VPS4B JAKMIP2 ZNF280B TRMT61A POLR3F UGT2A3 NBEAL2 SRRM2 OR5D14 PDS5B FXYD7 DBH ZNF121 RAB22A MTCP1 IGFALS PRKX GABRE ZNF554 PIK3C3 SMAD9 SERPINB5 JMJD1C ZMPSTE24 RAB4A FZD3 UBP1 PIGK MAGEA10 RLIM ZNF737 ZNF843 SELP ST6GALNAC5 FGG TYW2 SPRR2B RIMS1 PDLIM7 TMEM229A ZEB2 TRIP13 LILRB1 LRRIQ1 TFAP4 TMEM203 ZNF513 TSEN34 RPL26L1 YPEL3 SAV1 NTNG2 PFN2 POP1 KRT28 SLC18A2 SEC11A NDUFA6 ZBTB7A SPMIP8 ZDHHC13 ZNF804A SH2D1A LYPD6B VPS16 UNC13C TTC5 HS3ST3B1 NAPB ZNF225 MED7 LAPTM5 PROZ SS18L2 SCML2 RRP1 SERPINA5 TNRC6C TENM4 H3C3 SSR2 ZNF226 ISX MFAP3L PTPN14 UGT2B10 TTF1 ZNF146 OR4K5 THBS4 PIF1 ZNF33B MYO16 PSTPIP1 MTFR2 ZNF709 TLK1 PALS1 CPS1 NF1 ZNF579 IQCF6 TTC24 SLC35B4 RPP21 SRPK2 LNX2 S1PR5 KRT6A RTTN ZNF322 RNF214 MAPK15 RAPH1 ORC6 CFAP47 SF3B2 OR51F2 SSPN CD14 LAMC1 TGM1 ZNF688 WDR13 PPP1R12B MAPK8IP1 ZNF175 RANBP3L RRAGC ZNF382 TBK1 TAF12 REN LTN1 SRBD1 UBE3B TBX1 XPO7 ST8SIA4 LRRC2 PLCG2 SLC36A1 PIRT VPS26A CPA1 NDUFA3 USP46 TRAPPC2L NOL11 METTL14 THEM5 PRTG MYOCD SIAH3 TBC1D14 ZC3H8 OR8B3 PDHB WDSUB1 SUGCT KIF15 PLSCR4 SDAD1 TMEM8B NPC2 TMEM129 LAX1 TMUB2 NUDT17 VPS37B SCP2D1 KCNT2 ORC2 ELSPBP1 ZNF140 UTP20 ZNF691 TNPO3 TIMM13 SPAG17 ZNF570 UBE2D3 SIN3B RNF25 STX18 PPP1R8 SLC27A6 SYT12 USE1 ZNF417 MC1R LARP1B RABL2B SPSB4 PNOC TUBB4B TTC22 PCOLCE2 ZNF516 TSC2 RASL11B UNCX CASTOR2 UCK2 PASD1 SPATA7 ADGRG2 LGSN CYP2J2
